Paper: PMC7846198
Source: Rummagene, which extracts columns of genes from supplementary tables. Genes are given as human symbols even where the study used another organism, and not in the table's order.

Column: gaaa077.nxml--Gene_name; gaaa077.nxml--Protein_name
Caption: 480 (Roche Diagnostics GmbH, Mannheim, Germany). Primers used for qRT–PCR analysis are listed in **Table I**  Primers used for quantitative real-time PCR analysisGAPDHPPIAEP2EP4aromataseIL-6VEGFCXCL2CXCL3
Genes (8): CXCL2, CXCL3, CYP19A1, GAPDH, IL6, PPIA, PTGER4, VEGFA
